Paper: PMC4033689
Gene lists read by software from the paper's tables and supplementary files (Rummagene). Names were converted to human gene symbols, whatever the organism studied; row order is not kept.

Column: 1475-2840-13-92.nxml--Gene
Caption: protocol. RNA quantity was determined on a Nanodrop Spectrometer (termo Fisher scientific Inc) (using **1**)  Primer sequences for real time PCR analysisβ-ActinBcl2CDKN1ACXCR4IL8MCP1DPP4MMP9TGF alphaVCAM1ICAM1ITGB2
Genes (9): CCL2 CDKN1A CXCL8 CXCR4 DPP4 ICAM1 ITGB2 MMP9 VCAM1
